Paper: PMC5889061
Gene lists read by software from the paper's tables and supplementary files (Rummagene). Names were converted to human gene symbols, whatever the organism studied; row order is not kept.

Column: pone.0194480.s002.docx-0-Gene; pone.0194480.s001.docx-0-Gene
Caption: **S2 Table**  Multivariate regression analysis of 8 candidate AF SNPs in 76 AF cases and 358 controls (without AF) in Hispanics of Mexican descent with adjustment for multiple AF risk factors.(DOCX)  Click here for additional data file
Genes (6): KCNN3 PITX2 PRRX1 SYNE2 SYNPO2L ZFHX3
